Paper: PMC8760669
Source: Rummagene, which extracts columns of genes from supplementary tables. Genes are given as human symbols even where the study used another organism, and not in the table's order.

Column: 12967_2022_Article_3230.nxml--Gene
Caption: In total, from a sample of 183 patients, we detected 56 unique variants (Table **2**)  Results of mutation detection by geneSomaticTP53APCATMMSH6PMS2BRCA1BRCA2CDKN2ABLMBMPR1ACDH1MLH1MSH2NBNSMAD4SMARCB1Total
Genes (16): BMPR1A CDKN2A SMAD4 MLH1 ATM SMARCB1 NBN CDH1 BLM PMS2 APC TP53 MSH2 BRCA2 MSH6 BRCA1
